Gene lists read by software from the paper's tables and supplementary files (Rummagene). Names were converted to human gene symbols, whatever the organism studied; row order is not kept.

Genes (6): CTLA4, GATA2, NFKB1, RELA, TNFRSF13B, TTC7A
Column: DataSheet_1.docx-3-gene
Caption: mutations in 490 genes associated with PIDs as well as 125 cancer-associated genes ( **Supplementary Table 1**)  Click here for additional data file

Genes (15): BLM, CDH1, CREBBP, DICER1, DIS3L2, ERCC2, FANCC, FANCM, MEN1, MRE11, RAD50, RAD51D, RET, SOS1, TSC1
Column: DataSheet_1.docx-5-gene
Caption: mutations in 490 genes associated with PIDs as well as 125 cancer-associated genes ( **Supplementary Table 1**)  Click here for additional data file

Paper: PMC8893227
